Paper: PMC10553120
Source: Rummagene, which extracts columns of genes from supplementary tables. Genes are given as human symbols even where the study used another organism, and not in the table's order.

Column: medi-102-e34940-s002.docx-0-Supplementary_Table_2_The_genes_of_the_module_turquoise
Genes (63): SLCO1A2, CDO1, KCNS3, ACADL, SLC6A4, SLC28A3, MAOA, GPX3, CACNA2D2, PAPSS2, GPD1, PDE1C, GALNT14, SLC5A4, ABCA9, KCNN4, BAAT, TRPV6, INPP5K, DIO2, ST8SIA6, SLC39A8, B4GALNT4, SCN1A, HYAL1, HGSNAT, HTR3C, ALDH1A3, PNMT, ADH1B, FMO2, GRIA1, LPL, NME7, FMO5, MOCS1, SLC2A12, SLC14A1, CHPF, HYAL2, STARD5, STARD8, CA2, PIP5K1B, HSD17B6, ABCG2, ATIC, ADCY8, SULT1C4, FA2H, NPR3, PLA2G4F, GGT5, HPGD, MGAT3, MGAT5B, SCN7A, KCNMB4, PLA2G2A, MME, B3GALNT1, SULF1, KL
